Source: Rummagene, which extracts columns of genes from supplementary tables. Genes are given as human symbols even where the study used another organism, and not in the table's order.

Genes (9): C3, C5, C7, C9, CKLF, NUCLEOLIN, POLR3F, POLR3H, TBL1XR1
Column: ao9b03558.nxml--carbon_nuclei
Caption: **Table 3**  Molecular Correlation Time of Itraconazole for Various Carbon NucleiC1C3C5C7C9C11C14C17C19C21C23C25C28C30C32C34

Paper: PMC6921643
